Paper: PMC3556370
Gene lists read by software from the paper's tables and supplementary files (Rummagene). Names were converted to human gene symbols, whatever the organism studied; row order is not kept.

Column: v1.xml-Table_1-Drug_class
Genes (5): C5, C6, C3, C4A, C2

Column: v1.xml-Table_2-Drug_Class; v1.xml-Table_3-Drug_Class
Genes (6): C2, C4A, C5, C7, C3, C6
